Gene lists read by software from the paper's tables and supplementary files (Rummagene). Names were converted to human gene symbols, whatever the organism studied; row order is not kept.

Genes (5): ESM1, KMT2C, MMP14, RGS16, SRCIN1
Column: cells-11-01670.nxml--Targets
Caption: contradictory functions of miR-18 family members found in the referred experiment settings ((Figure 1, **Table 2**)  The pathophysiological role of miR-181 in EC angiogenesisMMP-2, MMP-9,Bcl2, MAPK1endocanCaMPDGFRACCN1NRP1TRPM7, TIMP3SFRP1VHLTIMP3CDKN3

Genes (9): CALM3, CCN1, CDKN3, ESM1, NRP1, PDGFRA, SFRP1, TIMP3, VHL
Column: cells-11-01670.nxml--Target

Paper: PMC9140109
